Paper: PMC10026283
Gene lists read by software from the paper's tables and supplementary files (Rummagene). Names were converted to human gene symbols, whatever the organism studied; row order is not kept.

Column: CNR2-6-e1741-s004.docx-0-TCGA; CNR2-6-e1741-s001.docx-0-Tabe_1_Prognosis-related_ARGs_in_TCGA
Caption: determine the expression levels of all ARGs in BC. From TCGA and GEO databases, **4**  Supplemental Table 4 20 overlapped prognostic ARGs between TCGA and GEO cohort were screened  Click here for additional data file
Genes (48): JUN DLL3 PRDX1 MAPK9 IL7R GSS DGAT1 NFKB2 MAX S100B SDHC SIRT3 SOD1 HSP90AA1 YWHAZ JAK2 SIRT7 PTK2 GCLC RECQL4 PCMT1 NFKBIA IL7 HSF1 ERCC5 CNR1 SERPINE1 PIK3CA TBP MXI1 JUND CLU RAD51 TP63 GRB2 TERF1 HSPA9 FOS IL2RG ERCC1 AIFM1 STAT5A MAP3K5 SOD2 HSPD1 CLOCK NRG1 PLAU

Column: CNR2-6-e1741-s004.docx-0-GSE20685
Genes (89): RICTOR SUN1 CCNA2 EEF1A1 PTPN1 VEGFA FLT1 BMAL1 IL7R BUB3 ABL1 VCP BLM EPS8 BRCA2 CEBPB CAT NUDT1 HSPA9 WRN XPA YWHAZ ESR1 HSPD1 RGN MAPT PTK2B GSTA4 S100B TOP2A NFKB2 NGFR SLC13A1 PYCR1 JAK2 BCL2 HIF1A SERPINE1 ERBB2 FGFR1 AGPAT2 IL2RG CLU HDAC2 PIN1 TOP2B ERCC5 TERF1 TP53 POLG LEP TFAP2A RECQL4 GDF11 IRS2 CDKN2B LRP2 EMD UCP3 DDIT3 NFKB1 BRCA1 PON1 PAPPA CDKN1A E2F1 PDGFRB PLCG2 SUMO1 PLAU CSNK1E SOCS2 STAT3 SIRT3 RAD51 PTK2 HSP90AA1 BUB1B H2AX STAT5A MAP3K5 FOXM1 PARP1 DBN1 IGFBP3 IGF1R SQSTM1 FGF21 MED1

Column: CNR2-6-e1741-s004.docx-0-overlap
Genes (20): IL2RG SERPINE1 HSP90AA1 STAT5A RAD51 S100B MAP3K5 HSPA9 CLU RECQL4 IL7R JAK2 ERCC5 SIRT3 HSPD1 TERF1 PTK2 PLAU NFKB2 YWHAZ

Column: CNR2-6-e1741-s003.docx-0-Symbol
Caption: less than 30 days of follow‐up period, the tumor samples and clinical data of **1**  Supplemental Table 1 Human aging‐related genes (ARGs) list  Click here for additional data file
Genes (306): HOXC4 LMNA GCLC CCN2 BSCL2 GSK3A EFEMP1 EP300 KL IGFBP2 S100B MTOR NFKBIA SUN1 C1QA LRP2 SIRT6 ERCC6 MYC PPARGC1A DGAT1 HMGB1 SHC1 MED1 GSR EGF MXD1 UBB PCMT1 HRAS EMD UBE2I NCOR1 PTGS2 MAP3K5 EEF1A1 EPOR MT-CO1 DBN1 IGF1R RICTOR RECQL4 PPP1CA BRCA2 PMCH STAT5A TFAP2A JAK2 FEN1 CTNNB1 PCK1 LEP GPX1 ERCC5 RB1 CLOCK GSK3B VEGFA PDPK1 CDK7 E2F1 TRPV1 FOXM1 PCNA BRCA1 PRKCA HBP1 GDF11 STK11 PDGFRB NOG HSPA1A IL2RG APOE IKBKB ATP5PO EPS8 PIK3CB NFE2L2 IRS2 TOP2B GTF2H2 STAT3 CDKN2A FOS IRS1 BMAL1 TRAP1 ADCY5 PPARA IGF2 FGF23 PIK3R1 TPP2 ESR1 IGF1 ERCC4 PLCG2 ELN RAD52 TERT UCP3 TOP1 MT1E MLH1 GCLM PIK3CA PEX5 NBN HDAC3 ARHGAP1 NGFR TBP XRCC6 SSTR3 PRDX1 NFE2L1 DDIT3 SIRT3 PML RPA1 SIRT7 TP53BP1 AR HELLS RET HTRA2 EGFR SQSTM1 NUDT1 FOXO4 H2AX NGF ATF2 IL7 GH1 APEX1 VCP PTK2B PPARG IL2 PSEN1 TNF PLAU PTPN11 EEF1E1 PDGFRA BAX ABL1 GSTP1 EIF5A2 EEF2 UCP1 MAPK9 POLA1 CISD2 POU1F1 SERPINE1 CCNA2 FOXO3 GSS GHR CAT ERBB2 HDAC1 CTF1 GHRHR PTPN1 ERCC3 TXN KCNA3 POLB GRN SOD1 TP53 AIFM1 HMGB2 ERCC8 CSNK1E FGF21 LMNB1 FLT1 NFKB1 NRG1 POLG POLD1 MAPK3 PTEN GHRH MDM2 BMI1 CDK1 HESX1 FOXO1 CNR1 FGFR1 IL7R PTK2 COQ7 STUB1 HIF1A SPRTN CEBPA SIN3A AGTR1 BAK1 MAPK8 ERCC2 XPA MAX NCOR2 RGN PAPPA RAD51 CLU BDNF CEBPB CDKN2B ZMPSTE24 SST MIF GPX4 MXI1 MAPT TERF2 HSPD1 BCL2 HSP90AA1 CACNA1A IGFBP3 GRB2 PRKCD ATR UCP2 HIC1 MAPK14 JUN A2M TERF1 ATM JUND UCHL1 PRKDC DLL3 PIN1 SLC13A1 EGR1 BUB1B HSPA8 IL6 NFKB2 SDHC CDKN1A HSPA9 APOC3 CHEK2 TP73 TAF1 AKT1 PYCR1 TFDP1 SNCG BUB3 FAS CREBBP STAT5B SUMO1 GSTA4 YWHAZ XRCC5 HSPA1B TP63 RELA APP TOP2A INSR PARP1 HTT CETP SP1 TCF3 AGPAT2 LEPR RAE1 SOCS2 SIRT1 ERCC1 PON1 HSF1 PROP1 APTX NR3C1 MSRA IFNB1 INS BLM TOP3B CDC42 PPM1D PDGFB HDAC2 SOD2 TGFB1 CREB1 HOXB7 WRN
